Gene lists read by software from the paper's tables and supplementary files (Rummagene). Names were converted to human gene symbols, whatever the organism studied; row order is not kept.

Genes (5): PDS5B, SMC3, SS18L1, SYCP1, SYCP3
Column: v1.xml--Antigen

Paper: PMC5441961
